Paper: PMC10251907
Source: Rummagene, which extracts columns of genes from supplementary tables. Genes are given as human symbols even where the study used another organism, and not in the table's order.

Column: animals-13-01733.pdf-3-TTR
Genes (6): GC, HRG, ACSM1, FGB, FETUB, MGAT2
